Gene lists read by software from the paper's tables and supplementary files (Rummagene). Names were converted to human gene symbols, whatever the organism studied; row order is not kept.

Genes (5): LRRK2, PRKN, SNCA, PARK7, PINK1
Column: fmed-12-1535682.nxml-Table_1-Gene

Paper: PMC11794224
